Paper: PMC8366497
Source: Rummagene, which extracts columns of genes from supplementary tables. Genes are given as human symbols even where the study used another organism, and not in the table's order.

Column: datasheet1.xlsx-Supplementary_table_2-Supplementary_table_2_Prognostic_analysis_of_metabolic-related_gene_mutations
Caption: Click here for additional data file
Genes (24): MYCBP2 TAF1 ASH1L PRKDC MAP3K1 AKT1 USP34 CUBN APOB ERBB2 PIK3CA TTN KMT2D HUWE1 AHCTF1 MAP2K4 LRP2 NCOR1 USP9X HERC2 PIK3R1 KMT2C TPR PTEN

Column: datasheet1.xlsx-Supplementary_table_8-Supplementary_table_8_Potential_regulatory_mechanism_of_metabolism-related_genes
Caption: Click here for additional data file
Genes (137): SLC2A10 NMT2 SULT4A1 SERPINA3 APOB APOA1 MID1 PTK6 PTPRN2 TICRR TIE1 EGFR ART4 MKRN3 SLC13A2 PPM1E MYLK CHST6 AK8 SLC6A11 DPM2 ATP1A2 RPS6KA3 ADCY4 SULT1C4 PTPN7 GPIHBP1 ELOVL3 FBP1 CPA1 CA12 PGM5 STARD10 HS3ST5 LPCAT2 FUT8 PTGS2 AKR7A3 LIMK1 NPR2 PLCL2 SLC12A5 PNMT SLC5A8 SLC6A9 PGLYRP2 CDKL2 ART3 GALNT7 ALPL CMA1 NAT2 ALDOC QPRT PFKFB1 CDO1 ADHFE1 BMX ATP6V0C MAT1A SLC22A11 COX6C ASPNAT DEGS2 SRMS APOC3 PGM1 LPIN1 CTSG CHST7 RLBP1 ERBB2 ADCY5 ABCB1 GALNT14 SLC15A1 CYP2A13 MST1R WNK4 FXYD2 UGCG INMT SLC6A2 MBOAT2 CHST3 TNS2 SLC39A6 AQP1 GSTM5 GGH MAPK15 SLC44A4 SLC7A8 SEPHS2 SLC7A2 MGAT3 SLC7A5 SLC4A8 BMPR1B NAT1 ART1 NEK5 PDE1A AK5 CELSR3 B4GALT6 ALDH1A3 CYBRD1 STARD8 PRKAR2B SLC16A6 ABAT KCNJ11 CA14 SLC36A2 PLA2G4F PDE2A ABCA8 ACAA2 COX7B2 GAMT SQLE AASS MYO3B GAPDH ACSS3 PIK3R1 SLC5A1 PLA2G3 SOD3 HAAO FADS2 SDR16C5 ATP2B3 CEL COX6A2 ME1
